Paper: PMC4317726
Gene lists read by software from the paper's tables and supplementary files (Rummagene). Names were converted to human gene symbols, whatever the organism studied; row order is not kept.

Column: v1.xml-Table_2-LQT_Gene
Genes (5): KCNE1 KCNE2 KCNH2 KCNQ1 SCN5A
